Gene lists read by software from the paper's tables and supplementary files (Rummagene). Names were converted to human gene symbols, whatever the organism studied; row order is not kept.

Genes (12): ANXA11, ANXA5, ANXA4, ANXA3, ANXA8, ANXA6, ANXA13, ANXA1, ANXA10, ANXA2, ANXA7, ANXA9
Column: gb-2004-5-4-219.nxml--Annexin
Caption: a sequence alignment of vertebrate annexins can be analyzed statistically using hidden Markov models [11,1**2**]  Proteins that interact with vertebrate annexinsANXA1ANXA2ANXA3ANXA4ANXA5ANXA6ANXA7ANXA8ANXA9ANXA10ANXA11ANXA13

Paper: PMC395778
